Paper: PMC8459565
Source: Rummagene, which extracts columns of genes from supplementary tables. Genes are given as human symbols even where the study used another organism, and not in the table's order.

Column: 12864_2021_7974_MOESM11_ESM.txt--Gene
Caption: in repetitive regions or that coincide with a potential germline variant. A total of 107,0**5**  Additional file 11: Supplementary Table 5. REDI output. 72 positions found by SCReadCounts to be edited in at least 2 cells in one or more of the 7 neuroblastoma samples
Genes (38): ESYT2 IFRD1 MICU1 DAP3 CTNNA2 VKORC1 LYN UBE2K RPS8 FOXN3 RAB6B AKAP9 UBE3A RIN2 CFDP1 KRABD2 RGS7 CAMK1D ATP8B1 FAM169A MGAT4C CLHC1 FOXJ3 MIIP B3GALT1 GLMN BLCAP IFI30 FOXP1 JAKMIP2 SORT1 ILK IP6K1 RPL27 PMP22 PCBD2 PHLDB2 ZGLP1
